Source: Rummagene, which extracts columns of genes from supplementary tables. Genes are given as human symbols even where the study used another organism, and not in the table's order.

Genes (21): AHR, BHLHE40, CREB1, EPAS1, ESR1, ETS1, FOS, FOXO1, GLI2, GLI3, HIF1A, KLF4, KLF9, MYC, NFKBIA, RARA, SMAD2, SMAD3, SRF, TBP, TP73
Column: v1.xml-Table_2-TF_Related_Gene

Paper: PMC7194567
